Paper: PMC3683018
Source: Rummagene, which extracts columns of genes from supplementary tables. Genes are given as human symbols even where the study used another organism, and not in the table's order.

Column: pone.0065267.s015.docx-0-Symbol
Caption: >2.5-fold but below the level of significance. The top-ranked 150 probe sets from H460 (**Table S3**)  H460 microarray: top 150 probe sets in order of p values.(DOCX)  Click here for additional data file
Genes (122): AKT3, ABI3BP, NAV2, GPR65, ROBO1, NRP1, ADAMTS9, FRY, PLA2R1, ASS1, GYPE, MTMR8, PEG10, TPTE2, CBLN2, ARHGEF5, CD24, L1CAM, CDH2, SNAP25, USH1C, ADD3, FGF12, SUCNR1, SFMBT2, JCAD, SPOCK1, PCDHB4, SERPINB11, SOX6, PTPRK, KDR, LGALS3, COPZ2, EMB, SLC16A14, IGF2BP2, KIAA0825, ADPGK, ABCG2, C3orf49, CDH6, ZC4H2, KCTD16, FAM90A1, CYP2D6, TSPAN8, GPR37, KCNK2, ENPP2, SOX13, WWC1, SPX, TAFA5, PHLDB2, ELAVL2, MACC1, VAMP8, MICAL2, MAL2, RPE65, TGFA, FBN2, NAP1L3, PPARGC1A, TRPC6, CNTN1, KCNJ8, CFHR3, TMEM98, IL13RA2, DAZ1, LPAR3, OLFML3, CRYAB, CPED1, SEMA5A, ST8SIA4, PNPLA4, CHRNA9, FSTL1, ADGRG1, PLAC8, CACNB2, FSTL4, PARP8, RAB3C, ANTXR2, NR2F1, BAG6, TNFRSF11B, NCAM2, MFGE8, PRKCB, TM4SF19, CFHR1, CA2, FGF13, ANO5, ABCC9, PLA2G7, CDH10, ADAM12, NECTIN3, CLTRN, PAPPA, EEF1A2, ADGRG2, NEDD9, B3GALNT1, MDGA2, CNTNAP3, RNF144B, PRICKLE1, CCDC102B, GALNT16, RORA, DPYD, GFPT2, CDH11, TPM2, AQP3

Column: pone.0065267.s013.docx-0-Symbol
Caption: 2-fold decrease of glucose transporter SLC2A3. Intriguingly though, within the top-ranked 22 probe sets (**Table S1**)  HCT116 microarray: top 50 probe sets in order of p values.(DOCX)  Click here for additional data file
Genes (33): SAMD4A, PBX1, TM4SF18, USP9Y, TSPY1, PRKCQ, SAT1, TMEM183A, SLC2A3, OR5C1, DDX3Y, TPTE2, OSBPL1A, ZNF106, ADPGK, PRF1, MECOM, PLK2, KRT7, PRKAA2, L1CAM, KDM5D, ZNF426, ZNF595, EIF1AY, SYK, TNFSF4, UTY, DNER, RPS4Y1, CRACR2A, ANXA10, MYL2
